Paper: PMC12170109
Source: Rummagene, which extracts columns of genes from supplementary tables. Genes are given as human symbols even where the study used another organism, and not in the table's order.

Column: tcr-14-05-3017.nxml-Table_3-Description
Genes (30): STAP1, IL21, IL13, HLA-DPA1, CCNA2, SOX5, CCR8, FCRL1, VSIG4, STIM1, STAT4, IL17A, NIBAN3, FOXP3, CLEC9A, STAT5A, TLR9, CCR7, CD8B, BLK, GNG7, MS4A4A, CCL2, GZMB, CD68, GATA3, TXNIP, CD79A, STAT1, CDKN3
